Paper: PMC11641722
Gene lists read by software from the paper's tables and supplementary files (Rummagene). Names were converted to human gene symbols, whatever the organism studied; row order is not kept.

Column: ijms-25-13109.nxml-Table_2-Gene
Genes (10): TAP1 USP18 SIGLEC1 CD163 GBP6 HLA-C GBP5 SGK1 MX1 GBP1
